Source: Rummagene, which extracts columns of genes from supplementary tables. Genes are given as human symbols even where the study used another organism, and not in the table's order.

Genes (29): BLK, C5, DDX39B, FAM167A, FCRL1, FCRL3, GSDMB, HLA-DQA2, HLA-DQB1, HLA-DQB2, HLA-DRB1, IKZF3, IL6R, INPP5B, IRF5, MDC1, MMEL1, ORMDL3, PADI2, PADI4, PAM, PPIP5K2, PRXL2B, RPS26, SUOX, TTC34, UBASH3A, WHR1, ZBTB12
Column: JCMM-28-e18515-s001.docx-1-probeID; JCMM-28-e18515-s001.docx-1-Gene

Paper: PMC11222658
